Gene lists read by software from the paper's tables and supplementary files (Rummagene). Names were converted to human gene symbols, whatever the organism studied; row order is not kept.

Genes (5): SOD1 IL6 CAT SOD2 GAPDH
Column: 6677955.f1.doc-0-Gene
Caption: Supplementary Figure 1: PGC-1α induces the gene expression of ROS-detoxifying enzymes in hepatocytes, which is associated with the activities of PPARα and PPARγ. (A) The relative gene expression levels of SOD1, SOD2, catalase, and GPX1 in hepatocytes subjected to Ad-PGC-1α, Ad-shPGC-1α, and the related control were detected by quantitative RT-PCR. (B) The relative gene expression levels of SOD1, SOD2, catalase, and GPX1 in Ad-PGC-1α, Ad-PGC-1α+MK886, Ad-PGC-1α+GW9662, Ad-PGC-1α+MK886+GW9662, relative to the Ad-GFP control at 24 h after A/R. ∗P < 0.05, ∗∗P < 0.01, and ∗∗∗P < 0.001. Supplementary Figure 2: gadolinium chloride (GdCl3) was used to eliminate KCs in mice before liver I/R. Representative photographs (200x magnification) of F4/80-stained liver sections in GdCl3 and saline pretreated mice. Supplementary Figure 3: GdCl3 pretreatment did not abrogate the hepatoprotective effects of PGC-1α in vivo. (A) Serum levels of ALT were assessed between GdCl3 and saline pretreated mice which had subjected to Ad-GFP, Ad-PGC-1α, Ad-shScramble, and Ad-shPGC-1α, at 6 h after liver I/R. (B) Serum levels of AST were assessed in the mice. ∗∗∗P < 0.001. Supplementary Table 1: the TaqMan primer/probe sets utilized in this study were from Applied Biosystems  Click here for additional data file

Paper: PMC8159639
